Gene lists read by software from the paper's tables and supplementary files (Rummagene). Names were converted to human gene symbols, whatever the organism studied; row order is not kept.

Genes (9): GAPDH, HMOX1, IL6, KCNIP4, OCLN, RPL32, SDHA, TBP, TJP1
Column: fvets-07-00126.nxml--Gene
Caption: genes (Il-8, IL-1β, IL-6, TNFα, OCLN, CALP, PAR-2, HO-1. Primer sequences are reported in **Table 2**)  List of primer pairs, amplicon size (bp), and accession number (AN) in the NCBI (National Center of Biotechnology Information) databaseHO-1CALPOCLNPAR-2IL-8IL-1βTNFαIL-6GAPDHTBPTJP1RPL32SDHA

Paper: PMC7186473
